Gene lists read by software from the paper's tables and supplementary files (Rummagene). Names were converted to human gene symbols, whatever the organism studied; row order is not kept.

Genes (16): CCND1, CTNNB1, RRAD, PDCD11, KRAS, PDGFRA, CARD11, APC, MAX, IRAK2, NF1, CTNNA1, ADAM12, CARD10, RELA, MAPKBP1
Column: oncotarget-08-36319.nxml--Genes
Caption: massively parallel sequencing of 504 genes, which are commonly mutated in human cancers in **1**  Somatic mutations in the components of MAP kinase, Wnt/β-catenin and NF-κB Signaling pathways in GBCsADAM12KRASMAPKBP1MAXNF1PDGFRARRADAPCCCND1CTNNA1CTNNB1CARD10CARD11IRAK2PDCD11RELA

Genes (488): JAZF1, NF2, ARID1A, NUTM2B, POU5F1, JAK3, BIRC3, ARHGAP26, NFIB, PMS1, DAXX, CEP43, MRTFA, DUX4, SMARCB1, CREB3L2, EML4, DEK, PRF1, MITF, ARID2, EXT2, NONO, MLLT3, ACKR3, FCRL4, AFDN, CCND2, PRRX1, NUP98, CARS1, NFE2L2, ERCC2, PRDM1, KLK2, CYLD, TNFAIP3, IDH1, SSX1, AXIN1, KMT2A, SH2B3, FBXO11, JUN, PALB2, SEPTIN5, TRB, TAL1, BCL7A, SMAD4, LIFR, SS18, ASXL1, FANCF, GAS7, RNF43, POT1, IL21R, HSP90AA1, BTG1, U2AF1, TET1, PICALM, CAMTA1, FOXO1, NCOA1, BCL10, CCND3, TFE3, SMO, CCDC6, CHIC2, HOXD11, KCNJ5, NCOA4, MDM2, HRAS, PAX5, CTNNB1, TSC2, EP300, PRCC, CREB1, CIC, SRSF3, FCGR2B, MTCP1, TMPRSS2, FANCE, TFG, AFF3, DICER1, SETD2, DDB2, MYC, BMPR1A, MYCN, ITK, RBM15, NACA, IGK, KNL1, COL1A1, LCK, AMER1, FANCG, DDX10, FHIT, RPL10, MAP2K2, MNX1, BCL3, CREBBP, BRD4, GNAS, NOTCH1, MUTYH, PTPN11, WDCP, SNX29, MDM4, FUBP1, SLC34A2, ZNF331, EWSR1, TLX1, ATIC, NSD1, BRAF, FAS, HMGA1, TTL, BAP1, SDHC, MYCL, PRDM16, MSH2, FIP1L1, PHOX2B, AKT2, SDC4, CRTC1, DNMT3A, PAX8, SEPTIN6, MAF, IKZF1, GATA3, SFPQ, KIF5B, CHEK2, HOXD13, MSH6, FLI1, ATF1, RABEP1, KLF6, SLC45A3, NPM1, SF3B1, BCOR, KLF4, OLIG2, MUC1, IL2, TRAF7, NKX2-1, PAX3, MAP2K1, HEY1, MECOM, ETV1, PDE4DIP, FBXW7, CBFB, PDCD1LG2, CHCHD7, GMPS, TNFRSF17, LRIG3, FOXO3, VHL, SS18L1, CCNL1, BRCA2, MYD88, RAD51B, NTRK3, HNRNPA2B1, SH3GL1, ERCC3, PBRM1, ATM, ELL, PCSK7, EZR, NUTM1, HOXC11, HNF1A, BCL9, CIITA, CBFA2T3, TPM4, TRIM24, ACSL3, ROS1, EGFR, GNA11, CDX2, JAK1, ACSL6, EPS15, AKT1, PAFAH1B2, PTEN, ETV4, FGFR2, RUNX1, PLAG1, CLP1, SET, TCEA1, BCL11B, ASPSCR1, KDR, KDM5A, HOOK3, H3-3A, MAML2, CREB3L1, USP6, CHN1, FOXL2, JAK2, RUNX1T1, SSX2, HOXA11, STAT3, BRD3, TNFRSF14, KIAA1549, CNBP, PATZ1, TET2, KDM5C, ZMYM2, IRF4, BLM, ARNT, NF1, RANBP17, THRAP3, ERCC5, DDX5, RHOH, BCL2, MET, HLF, ALK, FANCA, BCL11A, TRIP11, CCNE1, TCF7L2, CD79A, TOP1, MLF1, XPA, NSD3, P2RY8, CLTCL1, MEN1, H4C9, SUFU, CLTC, HERPUD1, SDHD, ZNF521, MLLT10, NSD2, NUMA1, PDGFRA, IGL, ECT2L, FGFR3, IL6ST, KTN1, NUTM2A, POU2AF1, TLX3, TCF3, ERG, TSHR, SMARCE1, REL, MAFB, RPL22, RARA, PML, SYK, LPP, YWHAE, LASP1, MN1, PDGFRB, HOXC13, GATA1, TENT5C, GPC3, ERCC4, WAS, SDHAF2, BUB1B, FANCD2, SOCS1, RMI2, FEV, TSC1, H3C2, LCP1, ELK4, TAL2, APC, CEBPA, PIK3R1, ATRX, CDH11, PDGFB, GATA2, PBX1, AFF1, CD79B, HOXA9, CD274, BRCA1, CCNB1IP1, ERBB2, PRKAR1A, MYH9, CBLB, PCM1, OMD, PAX7, FH, TPR, CDK4, RAP1GDS1, PSIP1, DNM2, SUZ12, ZNF384, BRIP1, WT1, SBDS, MLH1, CANT1, MED12, SMARCA4, ETV5, LYL1, FOXO4, EIF4A2, RAF1, ARHGEF12, CD74, MYB, HIP1, ELF4, ALDH2, RALGDS, NRAS, CBL, CDH1, MSN, MALT1, MAP2K4, AKAP9, CCND1, TCF12, PPARG, FGFR1, TCL1A, NUP214, MSI2, KMT2C, KDSR, XPC, SOX2, EXT1, BCL6, FANCC, COX6C, BCR, MLLT1, ZBTB16, SRSF2, PTCH1, RAC1, ZRSR2, NCOA2, CARD11, STK11, PHF6, TERT, TP53, TFPT, RB1, DDIT3, LMO1, RECQL4, DDX6, CDC73, FLT3, CDK12, TRIM33, RET, GPHN, CDKN2C, WRN, IDH2, ELN, FNBP1, KIT, MAX, TFEB, TAF15, GOLGA5, SPECC1, TRD, RPN1, WWTR1, EBF1, CRTC3, HOXA13, KDM6A, PIM1, SETBP1, TPM3, KAT6A, MLLT6, ABI1, HSP90AB1, FOXP1, TRIM27, ABL1, MPL, CDKN2A, IL7R, WIF1, EZH2, ETV6, KAT6B, RNF213, NTRK1, KRAS, TFRC, LMO2, RPL5, CDK6, GNAQ, XPO1, CBLC, GOPC, CRLF2, SDHB, NDRG1, NR4A3, TRA, VTI1A, NFKB2, FSTL3, HMGA2, PER1, NOTCH2, ERC1, NT5C2, NIN, LHFPL6, MYH11, PIK3CA, FUS, PPP2R1A, SSX4, PMS2, ABL2, SRGAP3, CNOT3, MLLT11
Column: oncotarget-08-36319-s002.docx-0-Symbol
Caption: A total of 504 cancer-related genes were presented in **Supplementary Table 2**

Genes (66): NACA, CTNNA1, TLX1, GLI3, INF2, PDCD11, KIAA1549, PDGFRA, LYL1, KMT2D, KNL1, KDM5C, MAP2K1, MAPKBP1, ZNF521, PSIP1, PIK3CA, NFE2L2, SMAD1, ARID1A, MLLT10, PRF1, CARD11, APC, PPP1R13L, CCND1, CLTC, KRAS, MLH1, MTOR, AFF3, RECQL4, IGFBP3, CDC6, ABL1, ETV4, ADAM12, NSD2, BRCA1, BRD4, NF1, BCL6, CBL, MAX, IRAK2, RANBP17, CDH10, FBXW7, IRF8, RRAD, ARID2, NOTCH2, CTNNB1, GRIN2A, ERBB2, CARD10, ATP13A3, JAZF1, SRSF3, KMT2C, TP53, CDKN2A, POT1, RELA, ATP10B, ZRSR2
Column: oncotarget-08-36319-s003.docx-0-Symbol
Caption: deletions in 67 genes, which were predicted to probably alter protein-coding sequence or function (**Supplementary Table 3**)

Paper: PMC5482657
